Paper: PMC6822519
Source: Rummagene, which extracts columns of genes from supplementary tables. Genes are given as human symbols even where the study used another organism, and not in the table's order.

Column: 97320630015548.nxml--Gene
Caption: these 226880_at is significantly deregulated with P = 2.99e-04 and log2 (fold change) = -0.861(**Table 5**)  Expression analysis of genes including NUCKS1, regulated by rs823093 variant in Parkinson's disease datasetPM20D1RAB7L1NUCKS1SLC41A1CFHR2PLIN1KRBA2ZNF43CBX1PGA4FGD1NFASCSERPINB11SLC1A7TMEM54CCDC28ASLC45A3MFSD4
Genes (18): FGD1 ZNF43 PM20D1 RAB29 NUCKS1 SERPINB11 SLC60A1 NFASC CBX1 SLC1A7 SLC41A1 PLIN1 KRABD2 PGA4 SLC45A3 CFHR2 CCDC28A TMEM54
